Source: Rummagene, which extracts columns of genes from supplementary tables. Genes are given as human symbols even where the study used another organism, and not in the table's order.

Genes (403): RPL37, ANXA2R, MFNG, CD96, OXNAD1, LMNA, BSDC1, JUNB, SCML4, PRDM1, MPHOSPH8, RPS4X, TSPYL1, RPS10, RPL14, ETS1, IDS, THEM4, CCDC91, RPL13, NPM1, HERPUD2, RNF125, HNRNPLL, ARHGAP15, RGCC, RPL27, TC2N, RPLP0, RPS16, YIPF5, P2RY8, BEX2, EPB41, PRKCA, RPL6, PRDX2, NLRP1, SLC25A26, TRAPPC6A, LEF1, AP3M2, THOC3, CD5, RCAN3, RPS12, RPS15A, ATF7IP2, SVIP, NPDC1, DDX24, ITK, TOB1, EIF3E, DNAJC19, TRABD2A, RPL35A, TCF7, TSC22D3, RPS3, ANKRD12, TIPIN, LDLRAP1, RPL32, PDE3B, RPL39, BCL2, FXYD5, FLT3LG, RPLP1, EEIG1, SLC38A1, BLOC1S4, GLOD4, LTB, ZFP36L2, RACK1, RPSA, THEMIS, KLF6, RPL18, DNAJB9, COX11, EEF1B2, TXNIP, TNFAIP3, NFATC2, DGKA, GALT, ATM, RGS14, ECHDC2, DEGS1, SPOCK2, PIK3IP1, RPL9, DDIT4, ASF1A, MAL, CYP20A1, TSHZ2, ABHD14B, SATB1, PRKX, RPS25, LDHB, HNRNPUL1, NIBAN1, CD3G, HINT1, PTGER4, KMT2A, TAF3, CD3D, CD3E, TNRC6B, SBDS, MBP, GRAP2, ZNF101, VWA5A, RCBTB2, RPL27A, RPS2, PDE4D, RPS27, CCR7, RPL34, GPR155, EIF4A2, PASK, IL32, MCUB, RPL22, NOP53, S1PR4, GATA3, EEF1G, CD48, ZBTB25, RPS15, MYC, CD8B, SLFN5, UBL3, BCL11B, PIK3R1, STT3B, IKZF1, OCIAD2, PDE7A, RPL3, CASP8, NHSL2, FOXP1, RPL18A, KDSR, P2RY10, SNRNP200, PTGER2, SIRAL2, CNOT6L, TMEM106B, PHF1, AQP3, CD2, PLAAT4, RPL19, RPL35, C16orf54, MGAT4A, ZFAND1, PSIP1, PBXIP1, URI1, KLRG1, SUN2, PLK3, RPL30, RPL37A, RPL31, NCK2, RASA3, CLU, RASAL3, BTG1, RPS29, RPL38, PRAF2, RPS4Y1, RPL23A, RSBN1, FKBP5, KLRB1, RGL4, RPL36, NSMCE3, EEF1D, GPR171, PAG1, CHD3, MYLIP, STMN3, ARL2BP, SYNE2, RPL12, RPS3A, ZC3H8, TSPYL2, TOMM7, GYPC, RPL21, CXCR4, FAM107B, EIF2A, CCDC66, TLE5, ZFP36, ABLIM1, FYB1, SELENOM, JUN, RBMS1, RPS19, SUSD3, EEF2, RPS6, CD6, RPS8, VPS51, NAE1, CCNG1, NBEAL1, ATP6V0E2, LAT, CD52, NOSIP, C9orf78, LPAR6, TUBA4A, SRSF8, ICAM2, TNFRSF25, GIMAP6, RPL13A, EVL, RPLP2, RASGRP1, RPS13, ZAP70, IL6ST, SERINC5, STING1, CDC42SE2, MRFAP1L1, STK4, KRT1, ABHD14A, EEF1A1, RBL2, RPS18, RPS17, ITM2A, TMEM63A, CFAP97, KLF2, GIMAP2, RPL29, EML4, AAK1, NELL2, SOCS1, SFI1, RPL7, MOAP1, SH3YL1, NLRC5, TAGAP, GIMAP7, TZMP1, UXS1, HMOX2, CD28, GIMAP4, ATP2B4, ITGB1, RPS27A, GRAMD1A, TRAT1, SFXN1, RPL10A, NSD3, INTS6, SUPT3H, GIMAP1, RESF1, SOCS3, DYNLT3, RPS20, CAMK4, PEBP1, TNRC6C, ODF2L, SARAF, GMPS, MECP2, PLP2, CDC25B, TTC3, GPRIN3, LY9, IL27RA, RPL5, PARP8, CDKN1B, CD40LG, ZC3HAV1, CMPK1, RORA, TRADD, RPL4, LEPROTL1, CYLD, ZNF276, FKBP11, MTERF4, MEI1, MLLT3, HNRNPA1L2, PIM1, SEPTIN1, RIC3, NMT2, CRBN, INPP4B, RPL24, RPL36A, GCC2, RPL7A, ACAP1, CFAP36, CCSER2, RPL11, RPL41, SNRPN, EMB, TESPA1, CITED2, CD69, FOS, NACA2, RPS28, TMEM123, TTC39C, NKTR, PCSK7, PPP1R2, AKIRIN1, ZNF90, TRMT10C, STAT4, ZNF331, PDCD4, SORL1, BTG2, PABPC1, DNAJB1, PPP2R5C, RPL26, RPL28, RPS21, SEPTIN9, MZT2A, TMC8, ERN1, TRAF3IP3, RPS7, GSTK1, IL7R, LPIN2, TTC19, CHMP7, NCOA7, ANXA1, MPRIP, APOL3, LTC4S, CLPP, LCK, RPS23, RPS5, ZBTB20, ANKRD49, ADD3, RPS14, CCNH, EIF4B, RPL17, RPL10, TPT1, NR3C1, UBQLN2, NMRK1
Column: mmc3.xlsx-Suppl_TableS16_All_CD45__pos_de-V12

Genes (1520): KLHDC7B, AFDN, SCAMP4, ATP11C, HMGN3, LAMTOR2, HES4, MAP2K4, GPBP1, ADPGK, ADAM19, C9orf72, KDM6B, PCBP2, HOOK2, CCR7, VAC14, ETV6, BCL11A, MYO1G, GPR137B, RNF111, IDO1, GLB1, EIF1, TAPBP, APP, BCL2A1, COPS7A, TAOK3, ARLN, SH2B3, NCOR2, INF2, HLA-DQB2, SYNGR2, HIVEP2, IL6ST, SEMA4A, HSPA1A, MANBA, NEDD1, RIC1, TPM4, TUBB6, APOL2, GNA13, BCL2L14, MCRIP1, ZHX2, MAP3K14, RAB8B, PSD3, HIVEP1, STAT5A, WDR41, FTH1, OGFRL1, SLC31A2, CCDC124, SERPINF2, SUCO, ARHGAP10, IKBKG, BTAF1, RAB11A, CTSC, ANKRD37, ARID3A, RAC1, DENND1B, IMPDH1, PSMA2, SQSTM1, TNFRSF11A, SLC39A6, HSPD1, RAP2A, CERS4, MED28, APIP, LUZP1, PTPN2, H6PD, SAMSN1, SLC25A19, VMA12, DUSP3, RP2, HSP90AA1, RBM47, LAMP2, TGIF1, CCL19, SMC5, CLTA, GRINA, WDFY4, PRXL2C, CCL22, EIF6, PREX1, MAP3K1, SNX11, TDP2, ATP8A1, KLF7, PACC1, RASSF2, NIPSNAP3A, SEMA7A, SPRYD7, NFX1, YWHAH, HSD3B7, NET1, SESN3, SERPINB1, ECI1, IRF8, MRPL14, TMEM131, COA1, PTPN1, FAM135A, GDI1, ZFAND6, CYRIA, SLC44A1, ZFP36L1, DST, HMSD, SLC5A6, FAM162A, MTHFD2, ARRB2, RNF115, MAP4, SPECC1, ZNG1A, CSNK1D, DHRSX, MYO9B, GPX4, S100A11, SAMD8, CSDE1, PGLS, CIC, GADD45G, B4GALT4, CSTA, SELENOS, ADAP2, STK38L, GRAMD1A, RGS10, IZUMO4, PIK3CA, LCOR, MFSD12, PDRG1, TMEM176B, GTF2E2, HLA-DQA2, MED13L, HSDL2, TSPAN13, MYO5A, AIMP2, AP1S1, AKIP1, B3GALT4, CD274, PNMA1, ZFAND5, TXNDC11, PLAAT3, CAND1, RFTN1, CHMP4B, CLCN7, RUBCN, SLC6A6, NUB1, NFKB1, CCNG2, RNF5, SQLE, DPH3, MOB3A, VAMP3, MACROH2A2, PHPT1, CCNI, LAD1, CYC1, ANXA6, ALDH2, EPM2AIP1, RHOF, IL2RA, MINK1, TP53I11, GOLM2, GPR137, WDR33, EIF2AK4, AHR, CHAF1A, PFDN2, BASP1, RAB10, MAPRE1, GNA12, MRPS6, ELOVL1, SULF2, SIRT6, ACHE, SNAP23, TRIM44, NCOA3, PANK3, GAA, GSN, LRRC57, CD80, EOLA1, DNTTIP1, TNIP1, TSC22D2, AKT1S1, OS9, DCTN2, LGALS2, CBX1, WASL, GTSF1, ZC3H7B, ANXA11, MTHFR, NBN, TRNAU1AP, KDM5B, ABCB10, TIMM17B, QTMAN, RTCA, SHTN1, DOCK10, OLA1, CDC37, ARHGAP22, CDK2, AFTPH, RHOA, UBAC1, ILF2, PSEN2, TMEM106A, LRRC61, ZBTB17, RBX1, EEF1A1, USP53, SMIM12, GSTP1, ACOT9, VOPP1, SLC2A6, GPR157, CFL1, FLOT2, ACOX1, TLCD5, GNG11, CHKB, FDFT1, RNH1, ARF3, RFK, RNF181, ACOT13, UNC119, PRKAR2B, ZMAT3, SEPTIN11, ATF4, LMNB1, AZIN1, RELT, TCF4, TBCB, BMF, SLC25A11, TAP1, NFAT5, ACSL1, CAPNS1, ERAL1, YWHAE, CLCC1, CAPG, ATP6V0A2, CEBPG, ATP6V0B, TTYH2, UBL7, COMTD1, MRPL51, MPV17L2, FKBP4, RNF144B, MTFR1L, BMP2K, GPR153, CHMP5, CNN2, ADAMTSL4, BHLHE40, DPYSL2, NRAS, MTMR9, S100A13, SYMPK, UGCG, TUBB, ACER3, TRAF6, FXR1, LRRC28, GOSR1, MAN2B1, VPS29, STAT6, REEP3, SMG1, MKNK2, PEA15, TIGAR, HAX1, STX4, RAN, C5orf15, CD86, SRD5A3, DRAM1, BAZ2B, LYST, TAGLN2, VDAC2, UBE2F, MGST3, TRIB1, TNFAIP8, NOTCH2, BZW2, DSG2, PAN3, EED, RGS1, SEC14L1, NABP1, CTBP2, ENO3, CD55, TRAPPC3, LRRFIP2, MSRB1, MRRF, MYL5, ADAM12, TMEM50A, PARK7, NAPSA, PFKL, TRIP6, MAPK8, LCP1, TNFAIP2, NFKBIE, ACTN4, CDC50A, TNFAIP1, CSNK1G3, ETV3, RAB21, SLC43A2, CTTNBP2NL, TTF2, GET3, CAMK1D, IL4R, HNMT, RASSF4, P4HA1, ASL, CNOT10, TEX30, SUZ12, CYTIP, ASAP1, DAPP1, UTP6, UBE2E1, ILK, ABHD12, EPSTI1, FPGS, NUAK2, CTNNA1, BNIP3L, MYO1C, CEP170, RAB8A, LGALS9, GNPTAB, TMEM41A, NELFB, NECTIN2, SLC25A39, ABI2, CREG1, AGGF1, ARID1B, RAB30, ACTR3, FLOT1, CSF2RB, PPP1R16B, ST3GAL1, IDH1, IL6R, TP53BP2, IST1, SLC41A2, CIAO2A, CRYBG1, RANGAP1, IRF2, ZNG1B, TRIM13, ZFYVE19, ENO1, IL7R, CERS6, PPP1R9B, ZNF326, PTBP3, SDC4, GRHPR, NRP2, ATP5F1B, TFRC, DCAKD, COX17, PSMB4, SLC7A11, GNB4, SELENOT, SIAH1, PLD2, SMARCA5, THAP2, FUT7, NINJ1, ACAT2, ARL6IP6, ERGIC1, SMARCE1, CHD6, CLNS1A, MYDGF, NRM, CCT6A, FOXP1, UBA3, IL15, SEM1, HMG20B, ZDHHC12, SPIB, BCKDK, MMP25, PSMD4, MCM5, CSRP1, GMFB, YBX3, GLIPR2, DNAJB4, FBXO7, TMEM176A, SMS, CHD7, DGAT2L6, PML, CARM1, KHNYN, SMNDC1, TM2D2, PRRG4, BCL2L12, ERGIC2, RTN4, FBXO6, PTGR3, SDCCAG8, PLEKHG1, ADAM8, LTAP1, TRIM26, BIRC3, TVP23A, BMAL2, ORMDL2, CPEB2, ARHGAP31, GLA, TMOD3, CEP135, RAB34, PIK3CB, COMMD2, PACSIN2, TRIM69, CRK, NUP62, KPNA4, SBNO2, UBR4, PIAS2, TBL1X, ZDHHC18, C4orf46, FASTKD4, RABGGTB, ZDHHC13, UVRAG, LRRK1, EBI3, BTLA, TBC1D17, DNAJA1, SEC23B, NR6A1, MOV10, SPRED2, SF3A1, PTMS, KRAS, HLA-DOA, TRADD, NBDY, SUMO2, IFIH1, ITGA4, CRLF2, CLIC2, EIF5, ST3GAL6, RFXAP, PDCL3, MAP3K13, TANK, DPP9, CS, PACS1, MAGEF1, PELP1, TMSB10, LIMCH1, ALG2, GAS6, ANAPC10, MCOLN2, CTSZ, IFT43, LYN, FSCN1, MIS18BP1, BCL2L11, VDAC1, MTMR4, IAH1, MPZL1, CNDP2, PRKCD, EHBP1L1, PHKB, FABP5, VMO1, GPR132, DNAJB1, IFT38, HLA-DOB, IRF5, PQBP1, NSF, VSIR, CD200, TMEM256, LRCH3, SLX9, RAB3IP, VMA21, MOB1A, NFKB2, CD59, HGSNAT, SINHCAF, RHOC, FBXW5, MARCKSL1, CIITA, RFX5, SPPL2A, P2RY13, EOLA2, UBE2B, HLA-DRA, HSPB1, MGRN1, BCL2L1, PDLIM5, VRK2, CYSTM1, MALT1, TRABD2A, CSF2RA, ALOX5, IL3RA, POGZ, ARL14EP, MRPL41, TRIP12, DSE, CEP68, IL18, POLR2E, CD70, PPM1B, TXN, MRTFA, PHF5A, ZMIZ2, MT-ND4L, FCHSD2, DBI, CEP350, RIPK2, PKN2, KCNMB1, ECE1, ICOSLG, VPS8, SPI1, CLECL1, CCL17, MRPL18, ANKRD33B, ACTG1, IFITM3, ZMYND15, PRDX3, TYK2, MYL6, RAP2B, TMCC3, KHSRP, APBA3, PPM1K, MCUR1, COPG1, HSP90AB1, SNAPIN, MMP24OS, BCL3, ERICH1, CD1E, TRPM7, SNX14, RYK, SGK3, IPO7, HSPH1, HLA-F, SMAP2, CASP3, ARID2, SLC25A29, CIMAP1B, IFI30, WBP4, ATG101, OSER1, TMEM14C, TMEM120B, SUMO3, CPSF3, HCK, BLVRA, PEX14, CYB5A, TRIP10, CCDC50, TES, CYB5R3, SF3A3, PARP12, SIAH2, C1orf54, M6PR, MAFG, MTSS1, TMSB4X, SPAG7, TSPAN15, PDE4DIP, ZFYVE21, AP5Z1, PPCDC, SNN, HPS5, ANAPC11, UBXN2A, GABARAPL2, CALM3, CST7, PPA1, MED11, HLA-DPB1, UPB1, TMC8, TNFSF13B, NUP98, RDX, RNASEK, THEMIS2, TBC1D10A, TRAFD1, CMTM6, DUSP22, ATP5F1E, TNPO3, TELO2, CKB, HIGD2A, TNIP2, KLHL28, PTK2B, PLEKHO1, H2AZ1, BCL7C, BTBD7, CLIC4, SPEN, ATP6V1E1, TSLIG3B, COX7A2L, CDC42, ARL5B, CD84, DIPK1A, HYOU1, A1BG, F11R, RACK1, MGLL, GRK3, LAMP3, DAPK1, YKT6, WDR48, CTSH, PLEKHM2, MAN2A1, ANXA7, ARHGEF7, LDAF1, PLBD2, NCCRP1, ITFG1, RAB29, HIKESHI, SLC25A33, ANXA2, PKM, S1PR1, ZYX, WNT5B, MREG, CHCHD3, DENND5A, UBXN1, HMGN4, H2AZ2, LMBR1L, FYTTD1, DERL1, MXI1, HLA-DQB1, RASGRP3, SIL1, CCDC28B, MRPS33, COPS2, SPG11, SPAG9, ANXA4, HLX, C6orf62, REPIN1, RRAGC, SOD2, SNX8, CASP7, CD38, TMEM185A, DAP, PLXNC1, CD74, MMD, TALDO1, IFNGR2, CYFIP1, HMGCS1, TNFRSF9, PLXNB2, STMP1, ZNFX1, SIRAL2, DNAJC15, SSR3, FARP2, ZNF581, S100B, RUFY1, SND1, WBP1, NIT1, HSPA1B, RBMXL1, PLIN3, DUSP5, LYPD3, SERPINF1, C19orf12, ABCC4, TARS1, CREBL2, VPS41, PLEKHA5, ARPC5, PSMB5, SPINT1, ATP1B1, IL13RA1, AP2A1, KIF2A, LACTB, IL4I1, ETFA, KDELR1, PFKFB3, TFG, LHPP, CAMTA1, ZNF385A, SRD5A1, CISD2, POLR2A, IWS1, RCN1, TUBB2A, KDM2A, EDEM1, ENPP2, RAB32, SERPINB6, NFKBIA, ACADVL, CCDC127, MTCH1, RFC2, NMRK1, CHTF8, SOX4, OPN3, CXCL10, NFE2L2, MBOAT2, DYNC1LI1, ZNF467, GADD45A, SLC25A25, PIKFYVE, PITPNA, ARID4A, SAMD9L, PSMD1, GINM1, UBE2I, TRAF7, KDM2B, S100A10, DCAF6, ITPRID2, POGLUT1, SNX2, SUCLG1, NAA25, PVR, TMEM39A, KIF5B, CRIP1, REL, SLC16A3, CBLB, NOPCHAP1, TBC1D13, ZNF366, JPT1, PLEKHG2, OSBPL9, ZNF260, ATP6V1G1, ACTN1, JOSD2, N4BP2, DCUN1D1, CHST2, JOSD1, NR4A1, B4GALT5, FDPS, CCDC88A, RTRAF, TSPAN4, RAPH1, NECAP2, DYNLL1, HOMER2, ENDOV, ACP2, HMOX1, RAB11FIP1, NME2, LMNB2, ALCAM, FLT3, SH3PXD2A, PPP1R15B, BATF3, DSC2, NME4, EIF4E2, ATP5MK, ICAM1, SELENOW, GFPT1, LITAF, P2RY10, BEST1, SSH1, GK, VIM, PRMT2, ZDHHC7, STARD7, DESI1, WARS1, SHOC2, DYNC1I2, AUTS2, SLC22A23, SOCS2, IL1R1, ARRDC1, CYP2S1, HDLBP, SYNPO2, CHD3, SYNPO, SOCS3, TENT2, PKIB, ACOT7, MLLT10, YPEL5, MAP4K4, PCBD1, H1-0, IDO2, MAP2K1, MTHFS, LAMTOR3, IGFLR1, CD58, TUBA1C, POLD1, GMNN, G3BP1, TYMP, LY75, PGD, GPR183, CUX1, ATP1B3, RNF145, TBC1D8, KLHL5, BCL9L, HLA-DMA, HIGD1A, NUBP1, YWHAQ, EDF1, MIIP, TNFAIP6, TNFRSF10B, KPNA2, TAB2, ATP6V0E1, PLXND1, PFN1, IFNAR1, PELI1, JARID2, CD83, NMT1, LDHA, TSTD1, PIGX, ABCA7, SIRPA, CNTLN, SRI, CLPTM1, CST3, ATOX1, FUOM, INIP, CLINT1, APPL1, EDARADD, SEC61B, SNRNP25, GADD45B, CXCL16, MAD2L2, BCAT2, ANXA3, SMIM14, LTBR, CLEC16A, TOMM34, ETV7, TWSG1, SPPL3, TBCA, DDAH2, TUBB2B, ADPRS, L3MBTL4, ATAD2B, GBP4, UBA1, FILIP1L, INTS11, MESD, CREBRF, POMP, RSPRY1, ADTRP, SLC50A1, COMMD1, XPO1, ANKRD22, IL21R, KYAT3, LSP1, ARL6IP5, EFHD2, LPP, UBE2A, WTAP, ATP5MC2, NIBAN1, TICAM1, LARP4, ATF3, NME3, LMBRD1, RHOG, MTCH2, TMEM150C, SLAMF7, TYROBP, PMAIP1, HLA-DRB1, STX6, ISCU, XPNPEP1, TFPI2, BID, HMGB3, NIT2, DAAM1, TOR1AIP2, PDPK1, CDYL, TAF10, ZFAND3, RRBP1, RAB9A, INTS3, HMGN2, KATNBL1, G0S2, CISH, HCCS, MXD1, SPOP, IGF2BP2, DNAJC4, TUBA1A, HAPLN3, HDAC2, KLF6, PAFAH1B2, CHFR, ZBTB10, TMEM123, INPP5F, MALSU1, ST8SIA1, ASMTL, ZNF296, APEX2, ARPC2, BTN2A2, ELK1, RPS27L, SLC25A3, SRGAP2, STX17, PTRHD1, ACTR1A, CDK17, PPP1R14A, MOSPD2, CYTH1, SPATS2, GRN, GABARAP, ATP6V0D1, HLA-DPA1, CYBRD1, KLF4, HLA-DRB5, RABEPK, IFNGR1, ANKLE2, RALY, SZRD1, TNFRSF11B, BET1, DRC9, KCNK6, VCP, CEP15, TSPAN33, OSTF1, DCTPP1, ILRUN, ACO2, CDC42SE1, UCK1, CALCRL, GNG7, RUFY3, PABPC1, TAMALIN, H2AC6, GOLGB1, NEK6, TRAP1, NAP1L1, EPB41L2, MAFF, SFR1, DNAJB6, SLC9A9, SLC15A3, PLGRKT, PRCP, WDR1, COL9A2, ARRB1, HINT1, MT-CO1, DDB2, PSME2, ALAS1, PRKAB1, CFLAR, STK11, PITPNB, RAB31, FNBP1, GCSAM, MT-ATP8, PTGIR, DDX42, STX7, NCKAP1L, EZH2, PDE6D, AMDHD2, UBE2E2, KYNU, ABCG1, PSMG2, PEF1, PON2, JAK1, ACAA1, ARF5, NAV1, RNF19B, DENND4A, CCDC47, ATF5, PALLD, TAX1BP3, ZC3H7A, CYTH2, PTMA, GMPPB, NT5DC1, RHEB, RPAP3, HILPDA, SMCO4, RAP1B, PI4K2A, YWHAG, RNF114, NDUFV2, ATG3, MAP3K6, PTP4A3, P2RY8, MANBAL, EPB41L3, GNG5, MPDU1, TRAF3, WSB2, NXT2, ID2, HLA-DQA1, ZNF281, MVP, CXCL9, ANTXR2, CDK6, THG1L, TRPM4, SERPINB9, CNPPD1, BLOC1S6, BCL6, SLC15A4, TUBA1B, LARP4B, PPIA, STK3, SLCO5A1, AOC1, NKIRAS2, RAB13, NUTF2, P2RX4, TPM3, UBD, SUMF1, ZDHHC24, GNA15, UBE2Z, TSFM, ST3GAL5, GLS, RGS16, PNRC1, TREML1, CORO1C, MAP1LC3A, ANKRD11, FAM13B, RYBP, APC, TAP2, RABGAP1, SNX9, THAP3, NRIP1, AGPAT3, TFCP2, RTL8C, SPINT2, DHX58, ACTB, USP12, PIM3, PDE4A, TGFBR1, ITPRIPL2, ARHGEF2, ZNG1E, ENSA, GDI2, SIPA1L1, TRAF2, TMEM141, NFKBID, LMCD1, RNF2, CUL1, SFT2D1, TRAF1, AEBP2, PHLDA2, DLD, DBNL, STK4, FBRSL1, CELF2, MBNL2, POU2F1, ST3GAL2, NPIPB5, BIRC2, PDCD1LG2, ACVR1C, ALKBH7, VEZT, HYI, PATL1, TOR4A, GCA, PDE4B, SMARCA4, CPEB4, UBB, SAT2, FOXN2, BEX4, PGM2, TRAK1, CLASRP, DNAJC21, ZNF267, UBC, FOXO1, EPS15, MOB1B, FMNL2, TUBB4B, SLC37A1, TBC1D9B, ACSL4, CDK16, TPRA1, ARAP2, TOR3A, PIAS1, N4BP2L1, RSU1, GPAT4, ARL17A, TNPO1, PRDX6, JAK2, TBC1D9, OST4, CSE1L, SAT1, PDCD5, COXFA4L3, SOCS1, IER3, PSMB2, GBP1, MRPS11, PLAGL1, IRF1, ZEB1, FAM13A, SLC39A13, MYO9A, RAMP1, ARPP19, DUSP4, INPP5K, KPNB1, NBPF14, TNFSF4, PPTC7, BACC1, MARCKS, OTULIN, CHST7, UBE2W, AHCTF1, CSTB, IL15RA, PXDC1, NFE2L1, SLC2A1, GPR160, ZBTB24, IER5, EHD4, PTGES2, BTG3, NR4A3, HSD17B4, SUB1, ENPP4, TIFAB, SREBF2, BAZ1A, KPNA1, LAP3, LGALS1, TBC1D4, CTNNB1, EFTUD2, OXSR1, USP24, TBL3, DNAAF9, FAM50A, KCNN1, PPDPF, PAK1, AUH, RALA, GTPBP1, PAPSS1, GRSF1, MICAL1, ELL2, WDR59, AKAP13, ATL3, PRPF4, PARP14, BZW1, TMEM131L, AGPS, RAPGEF1, CFP, HOOK3, NFKBIZ, AGRN, GOLIM4, EMC2, ATP5MF, STARD4, NCOA7, ST8SIA4, LYSMD2, SLC39A1, RELB, RELA, GPR107, TPI1, ANKRD10, TBC1D22A, PLEK, FNIP2, H2AJ, CDKN1A, GFER, SLC20A1, EMILIN2, TXNL1, FAM177A1, ARHGAP5, STRIP2, SRGAP1, NDE1, FGD2, CBX6, TIMM10B, RAB5B, NFIL3, AGK, PIK3CG, TEN1, CD40, DLGAP4, IMPDH2, AP2S1, SWAP70, ATP2B1, ARL8A, IRF4, TIMM17A, FBXO25, HAUS4, PHF23, HMGA1, PRMT1, SERTAD2, ARL8B
Column: mmc3.xlsx-Suppl_TableS16_All_CD45__pos_de-V16

Genes (470): CCR10, ERGIC3, DXO, GPHRB, DERL2, SRM, SPCS3, CHST15, LRRK1, VKORC1, PINK1, GNPTG, CREB3L2, LARP1B, PREB, ATP5MC1, ASNS, PIK3CG, AUH, WDR74, CCDC167, NDUFV3, H2BC5, HSD17B8, OSTC, SEL1L3, KDELR2, DDOST, ACSS1, ATP6V0A1, CTSH, TOP1, CALR, LIN7B, SLC44A1, CFL2, PNOC, SRPRB, MCFD2, HM13, KDELR3, CLPTM1L, SELENOK, ALG1, GNG7, RCN1, CNPY2, JCHAIN, CD38, SUB1, UFM1, DEF8, UBE2J1, WNT10A, SPPL2B, IRF4, UBE2G1, GLCCI1, QPRT, INSIG2, FBXL6, H2AC6, SLC38A10, TCF4, MESD, SSPN, ZBP1, GMPPB, ZNRF3, ARSA, PARM1, MZB1, GGH, COPE, TRAM2, REEP5, RPN1, SEC61B, RMND5B, ANKRD28, SELENOM, BLNK, YIF1A, H2AC8, PGM3, NUDT8, SND1, SSR4, P2RX1, DNAJB11, ZNF593, TMED10, SEC14L1, ARF4, B9D1, HID1, TLE1, TNFRSF17, GGCX, CD79A, CSNK1E, BIK, SPCS1, ZNF37A, GCSH, PHGDH, BET1, FBXL8, SLC25A4, CD79B, SEC13, MANF, CITED2, VOPP1, PIGK, TBC1D17, NCLN, VCP, ST6GALNAC4, TRIB1, CD180, UAP1, HSD17B4, OSBPL10, CHAC2, DOK3, SH2B2, AARS1, CRELD1, SLC25A16, UFSP2, KLF13, EIF2AK3, LMAN2, CLCC1, CISD2, TOR3A, SLC33A2, OS9, UQCRQ, CCDC112, DESI1, ACADVL, STAP1, MAN1A1, ZFAT, ELL2, CRELD2, CKAP4, ARMCX3, OTUD1, SEC61A1, PAIP2B, TMEM184B, QPCT, LRPAP1, EPRS1, PNPLA4, SYVN1, RAB40B, DNAJC4, KCNK6, GMPPA, IGLL1, PKHD1L1, TSPAN13, SELENOS, OXR1, FICD, LYSMD3, SDF2L1, HMBS, CHID1, TIMCC, DIPK1A, PDIA4, IGLL5, CD27, PLPP5, MLEC, MYO1C, DUSP5, PPCDC, DAD1, VPREB3, MLKL, STT3A, SEMA4A, HLA-DOB, ALG5, VARS1, DAPL1, ZNRD2, ICAM2, G6PC3, DCPS, SEC24D, WIPI1, XBP1, RABAC1, AGA, IKBIP, SEC61G, EDEM2, EHMT1, COL9A3, IFT27, SPTSSA, JSRP1, TFG, P4HB, ACADM, EAF2, FNDC3A, MAGED1, PRDX4, SEC23B, ACBD3, SHMT2, ALG3, RASSF6, BET1L, ARFGAP3, AIG1, EIF2AK4, RNF103, DAP, CCNC, NT5DC2, IFNAR2, SLC41A2, TP53INP1, MYBL2, UBA5, GNL3, PAOX, CHPF, SEC62, FBXW7, NME4, UBE2D4, ITM2C, PDIA6, SLC38A5, SIL1, LMF1, TPD52, STARD5, C11orf24, ADI1, TXNDC15, RAB30, PRDM1, NGLY1, TMEM263, TSLIG3A, SAR1B, MCEE, ABCB9, PPIB, LZTFL1, PDK1, NANS, CDKN2C, KDELR1, EDEM1, PSEN2, SFXN4, SLC39A4, CCDC117, SLC17A9, SRP54, HSPA13, REXO2, OXSM, CLIC4, ATF4, ARL1, CPEB4, MPV17L2, SEC11C, CDK14, RGS13, ST6GAL1, TMEM214, DNAJC1, VDR, TM7SF2, SEC24A, CCDC88A, COPG1, TMEM258, ISG20, CCDC144A, PRPSAP2, GLT8D1, SRPRA, DNAJC3, METTL25B, AIFM2, ANKRD37, SEC63, TRAM1, HSPA5, SLC1A4, ATP13A1, SMPDL3B, PHACTR1, ZDHHC16, RASGRP3, ZNF706, CHST2, POU2AF1, SLC33A1, TMED9, TAPBPL, CASP10, PDXK, B4GALT7, GEMIN7, TMEM205, H2BC11, SDC1, ERLEC1, CD19, TMED5, CADM1, FUCA2, DNAJB9, CPNE5, TNFRSF13B, BEX5, ATOSA, SPATS2, NME1, TIFA, SLAMF7, COMTD1, TMED2, BHLHE41, ZNF275, NUCB2, HERPUD1, MORF4L2, E2F5, AKR1A1, OGFOD2, BTG2, SCYL1, FKBP11, GPX7, DENND6B, MYDGF, CD59, B4GALT3, ALG14, DUSP22, MTDH, CCPG1, HDLBP, PPOX, ISOC2, MAGEF1, FTSJ1, ATG4C, CAAP1, ANG, SLC52A2, LRRC59, DNAAF1, ODC1, PDIA5, USP48, CALU, FBH1, AKAP19, TXNDC5, FAM174A, RALGPS2, PIM2, CXXC5, RUSF1, PSAT1, CHPF2, MEI1, GAS6, HMCES, GPR160, MCUR1, BCAR3, CXXC1, KRTCAP2, CREB3, WFS1, DERL3, H2BC21, HYI, TBL2, DERL1, NOC3L, TMEM208, HSP90B1, COX18, HYOU1, SLC37A1, H1-2, TMEM59, MRPS31, FCRL5, SLC39A7, LAX1, SLC39A11, FAM3C, PHPT1, SPAG4, ERGIC2, YIPF2, NEU1, TOP6BL, NUGGC, CEP128, KCNN3, NUDT9, RRBP1, TXNDC11, GSTP1, HSH2D, FOXRED1, RFT1, MGAT2, BCL2L11, GORASP2, GOLPH3L, SPCS2, SERP1, PGLYRP2, RGS2, TCF3, TMEM39A, SSR3, CLMB, MEF2C, FCRL2, FKBP2, RHBDD1, COMMD3, MANEA, DENND5B, TENT5C, MBNL2, RPN2, SLC35B1, H4C8, COBLL1, WASHC3, C1GALT1C1, PYCR1, MPZL1, ATF6, IFI27L1, GUSB, SEL1L, USO1, LMAN1, PGRMC2, DUS2, GOLGA3, CAV1, NOPCHAP1, GFPT1
Column: mmc3.xlsx-Suppl_TableS16_All_CD45__pos_de-V28

Genes (397): GOLPH3L, OGFOD3, FAM3C, FCGR2B, CHST15, TSPAN3, TM7SF2, GGH, TOR3A, SEC13, PGM3, GPX7, TMEM205, CHAC2, FUT8, AKR1A1, AKAP19, ELL2, TOP6BL, SDC1, RALGPS2, ARL1, CLCC1, TMED5, MCEE, TMED10, PAOX, HAX1, DEF8, TNFRSF17, SELENOS, TCN2, SERP1, P4HB, NCLN, SMIM1, E2F5, CDKN1A, FUCA2, LMO4, SAR1B, B9D1, NME1, SEC24D, JCHAIN, TENT5C, MYDGF, TMEM214, EDEM1, ATF5, HMBS, SLC1A5, CALU, B4GALT7, OSTC, SCNN1B, HM13, IFNAR1, SERPINI1, FNDC3A, UFM1, CD38, TMEM208, FBH1, TSPAN13, FBXW7, ZNRD2, COL9A3, MLEC, SYVN1, TMED2, INSIG2, FCRL2, EDEM2, CISD2, RPN1, NUCB2, CCR10, IFI27L1, BEX5, GNL3, YIPF2, CHID1, BHLHE41, CRELD2, SEC14L1, GPR160, PDIA6, SEL1L, TMEM258, MRPL40, ERN1, SCAMP5, LTC4S, PARP2, PPCDC, IGLL5, GMPPB, GAS6, ST6GALNAC4, YIPF3, RASSF6, PLPP5, CLMB, DNAAF1, PIM2, VOPP1, CCDC117, SSR3, SRPRB, YIF1A, H1-2, AARS1, IGLL1, FAM174A, EIF2AK4, BET1L, SMPDL3B, BTG2, TNFRSF13B, CKAP4, QPRT, ALG1, MDK, ADGRG5, MZB1, LRRC59, SEC61B, PIP5K1B, ZNF296, LMF1, SEL1L3, MANF, DNAJC3, IFT27, TXNDC5, PHGDH, BRSK1, FNDC3B, SPATC1L, NAXE, CD180, ATP5PF, ISOC2, UAP1, DIPK1A, LMAN1, PGLYRP2, PRADC1, TSLIG3A, NME4, TRAM1, OSBPL3, CPEB4, ALG2, ITGA6, SRM, RCN1, GADD45A, CHPF, NUDT8, TXNDC15, C1GALT1C1, KLF13, ATP5MC1, ST6GAL1, SLC38A5, SEC11C, CERCAM, RAB30, CRACR2B, NME2, RASGRP3, UBA5, P2RX1, PARM1, SLC50A1, DNAJC1, SFXN4, SPATS2, SLC44A1, AIG1, CDKN2C, MCUR1, GORASP2, SLC2A11, PNOC, KCNN3, TCF4, H2AC6, TMEM45A, MBNL2, IFNAR2, DPEP1, LAX1, MANEA, SEC61G, HSPA13, NOPCHAP1, FAABTP, BLNK, DENND6B, ZBP1, SHMT2, DAD1, POU2AF1, CLIC4, FKBP2, TMEM147, DAP, GGCX, NANS, TAPBPL, TXNDC11, HSPA5, PDK1, KDELR3, SPAG4, DERL1, NEU1, FKBP11, BIK, CPNE5, HERPUD1, DENND5B, RABAC1, SH2B2, SPCS1, TMEM39A, HDLBP, H2BC11, PDXK, FCRL5, TRPT1, TMEM59, ARSA, H2AC8, SLC33A2, SUB1, SEC61A1, ASNS, NT5DC2, DNAJB11, HYI, PRDX4, CREB3, GNG7, TPD52, HSCB, LARP1B, ALG5, SLAMF7, IGF1, TP53INP1, ALG14, A1BG, KRTCAP2, LMTK3, ATG4A, ERLEC1, STARD5, SPCS3, SLC38A10, GLRX, KCNA3, HSD17B8, SLC1A4, ARFGAP3, CNKSR1, STT3A, CREB3L2, RUSF1, TBL2, HLA-DOB, SLC39A11, PYCR1, MAGED1, GSTP1, EBAG9, ANKRD37, PTP4A3, CD59, ANKRD28, TRIB1, RHBDD1, RRBP1, ITM2C, ZNF706, ARMCX3, MGLL, TBC1D9, CFL2, MPV17L2, SELENOK, HMGB3, HSP90B1, PNPLA4, SLC35B1, SLC35C1, CAV1, PREB, GLCCI1, EAF2, DOK3, XBP1, PDIA5, EIF2AK3, DNAJB9, DHRS9, SSPN, ALG3, CDK14, PDIA4, H2BC21, CCPG1, ISG20, EHMT1, FICD, LMAN2, FAIM, RAB40B, B4GALT3, BET1, PSAT1, TRAM2, H2BC5, SSR4, RPN2, IRF4, NDUFAF6, KDELR1, DDOST, KDELR2, PINK1, SRPRA, ERGIC2, TIFA, LRWD1, ARF4, CSNK1E, WIPI1, CEP128, ZFAT, PPIB, C11orf24, JSRP1, SLC17A9, CD79A, WBP1, CHST2, CADM1, TMED9, HID1, CASP10, TMEM184B, DERL3, SIL1, SLC35F2, IKBIP, ATF4, CIBAR2, ANG, NUDT22, SDF2L1, HYOU1, UBE2J1, SLC25A4, SEMA4A, MPZL1, ERGIC3, HSH2D, WFS1, CITED2, GOLGA3, CIMAP1B, MYL6B, GFPT1, PAIP2B, GMPPA, PMM2, MEI1, CCNC, TM9SF1, SEC24A, DNAJC4, COBLL1, ZNF593, SELENOM, CLPTM1L, SPCS2, SLC39A4, PHPT1, PECAM1, MRPS31, PKHD1L1, MAN1A1, SLC39A7
Column: mmc3.xlsx-Suppl_TableS16_All_CD45__pos_de-V30

Paper: PMC13539160 (part 3 of 3)
